Paper: PMC11737511
Gene lists read by software from the paper's tables and supplementary files (Rummagene). Names were converted to human gene symbols, whatever the organism studied; row order is not kept.

Column: CAM4-14-e70590.nxml-TABLE_8-Characteristics
Genes (13): TIMCC, ERCC6L, PLK1, SFTPC, AGER, UBE2T, CDC20, ADRB2, PECAM1, SELP, VIPR1, FHL1, CAT
